Paper: PMC6843005
Source: Rummagene, which extracts columns of genes from supplementary tables. Genes are given as human symbols even where the study used another organism, and not in the table's order.

Column: DataSheet_1.docx-5-Supplementary_Table_S6_Genes_located_in_the_candidate_genomic_regions_identified_for_telomere_length_at_birth_TLB_and_first_lactation_TLFL_in_the_studied_population_6
Caption: from the farm database to test their possible effect on TLB and TLFL ( **Supplementary Table S1**)  Click here for additional data file
Genes (19): PTPRD, NSG1, TRMT44, MSX1, MMRN1, DSEL, CYTL1, GPRIN3, DOK6, HDGFL1, CPZ, CCSER1, ACOX3, HMX1, NUP93, SNCA, STX18, TMX3, CCDC102B
